Paper: PMC3747373
Source: Rummagene, which extracts columns of genes from supplementary tables. Genes are given as human symbols even where the study used another organism, and not in the table's order.

Column: BMRI2013-626258.pdf-0-Gene
Genes (7): NFASC SPP1 GAPDH NT5E TFRC LPL CD44
